Source: Rummagene, which extracts columns of genes from supplementary tables. Genes are given as human symbols even where the study used another organism, and not in the table's order.

Genes (16): MEN1, SFRP2, CDKN1B, AIP, PRDM2, RASSF1, STAT3, PTTG1, CDH23, FGFR2, PRKAR1A, GPR101, IGSF1, DICER1, VHL, GNAS
Column: biomedicines-13-00968.nxml-Table_1-GENE_PATHWAY

Paper: PMC12024600
